Paper: PMC10734131
Gene lists read by software from the paper's tables and supplementary files (Rummagene). Names were converted to human gene symbols, whatever the organism studied; row order is not kept.

Column: 12864_2023_Article_9908.nxml--Primer
Caption: Inc., Madison, WI, USA and synthesized by PhuSa Genomic Co. Ltd. (CanTho, Vietnam; Table **2**)  Primers used for quantitative PCR (qPCR) validationsGAPDHRDNAJB11DNAJB13DNAJC5DNAJC13DNAJC14DNAJC21HSP7HSP10HSPA2
Genes (9): DNAJB11, DNAJB13, DNAJC13, DNAJC14, DNAJC21, DNAJC5, GAPDH, HSPA2, HSPE1
